Paper: PMC3053371
Gene lists read by software from the paper's tables and supplementary files (Rummagene). Names were converted to human gene symbols, whatever the organism studied; row order is not kept.

Column: pone.0017568.s007.xls-Sheet1-Protein_ID
Caption: replication, those associated with Golgi vesicle binding, organization and biogenesis were overrepresented (see Supplemental **Table S4**)  Conserved domains (InterProScan, HMMerThread) of hits from a genome-wide screen for cofactors of Hepatitis C Virus replication in human cells (XLS)  Click here for additional data file
Genes (82): ACOT8 ARCN1 ARL1 BAAT BCAT1 BCKDHB BPIFC CACNG1 CBX1 CCDC12 CDC42 CEBPD CHMP2A CHST12 CKAP5 COASY COPA COPB1 COPB2 COPG1 COPZ1 CTSF DLK1 DLX6 DTX3L ERCC1 FXYD2 H1-10 HAMP HAS1 HNRNPAB HSF1 HYAL4 IDS IFITM1 IL4I1 ITGA7 KCNK4 KDM4A KRT31 LHX2 LMNTD2 LTB4R2 MAGEA9 MAP3K14 MLNR NAB1 NAPA NOM1 NOP58 NOX1 NUAK2 NUF2 OPTC OR6K3 OR8K1 PLAAT2 POU3F2 PSMD1 PSMD3 RAB7A RABEPK RAN RNF152 SERBP1 SERPINB2 SIVA1 SLC34A2 SNX4 SPATA13 TAS2R1 TBK1 TBL3 TGM1 THAP11 TRIM62 TSHZ1 TUBA1C WDR46 WFDC13 YEATS4 ZNF550

Column: pone.0017568.s009.xls-iPfam_Novel_Interactions-Symbol
Caption: and their interacting domains based on remotely conserved domains can be found in Supplemental **Table S6**  list of known interactors and their interacting domains based on remotely conserved domains (XLS)  Click here for additional data file
Genes (681): ABCD2 ABI1 ACAT2 ACTN1 ACTN3 ACY3 ADAMTS13 ADAR ADD2 ADGRB1 AEBP2 AHR AIMP2 AKAP8L ALCAM ALK ALS2CL AMHR2 AMIGO3 ANAPC11 ANP32B APBB1 APLP2 APTX ARHGAP1 ARHGEF1 ARHGEF11 ARHGEF12 ARHGEF17 ARID1B ARIH1 ARIH2 ARVCF ASL ATF7IP ATG16L1 ATP2B1 ATP7B ATR AXL BCL2L1 BCL2L14 BCR BHLHE40 BMI1 BMPR2 BNIPL BRAP BRCA1 BRF1 BRF2 BRME1 BSG C2 C3 C5 C7orf25 C8A C8B CACNA1B CAD CADPS CALCOCO1 CAPN1 CAPN2 CAPN3 CAPNS1 CAPNS2 CARD19 CASP8AP2 CASR CAT CBL CBLB CBLC CCN2 CCNB1IP1 CCS CD19 CD1D CD1E CD22 CD226 CD28 CD3D CD3E CD3G CD46 CD47 CD58 CD69 CD79A CD84 CD86 CDC42BPG CDH2 CDK5RAP2 CDKN2A CEACAM1 CENPB CER1 CFH CFTR CHMP2A CHMP2B CHMP5 CIT CKAP5 CLCA1 CLCF1 CLDN1 CLSTN1 CNGA2 CNKSR1 CNOT6 CNTFR CNTN1 CNTN2 CNTN4 COG7 COL12A1 COL5A2 COL9A1 COPS2 COPS3 CPN1 CPNE1 CPSF1 CR2 CRCP CREM CRLF2 CSF1 CSF1R CSF2RA CSF2RB CSF3R CSTF1 CTCF CTF1 CTNND1 CTNND2 CTTNBP2 DAPK1 DBH DCN DGKD DGKQ DGUOK DIO1 DIO3 DLG4 DLL1 DLL4 DMD DNAAF4 DNAJC7 DNMT1 DNMT3B DPY30 DSP DTNA DTNB DYDC1 DYNLT3 DZIP3 EAF2 EBF1 EEA1 EED EEF1D EFEMP2 EGF EGFR EHD2 ELMO2 EPAS1 EPHA2 EPHA3 EPHA8 EPHB2 EPRS1 EPS8 ERBB2 ERBB4 ERBIN ERCC2 EVPL EXOSC1 EXOSC2 EXOSC6 EXOSC8 EXOSC9 EXPH5 F11 F13A1 F5 F7 FAF1 FANCA FASN FBF1 FBLN1 FBLN2 FBN1 FBN2 FBXL5 FCAR FCGR1A FCGR2A FCGR3A FEZ1 FGFR4 FKBP4 FLNB FLT1 FLT4 FOLR1 FOXP1 FOXP4 FXR1 FXR2 FYB1 GAPDH GAS1 GBP1 GBP3 GCA GCC2 GEMIN6 GLDC GLI1 GMEB1 GOLGA3 GORASP1 GORASP2 GP1BA GP2 GP6 GP9 GPHN GPSM1 GPSM2 GRAP GRHL1 GRM1 GSR GUSB HAND2 HAP1 HAPLN1 HCFC1 HGF HIF1A HIF3A HNRNPL HPSE HSD11B1L HSPG2 ICAM1 IFNAR1 IFNLR1 IGF1R IGF2R IKBKB IKZF3 IKZF4 IKZF5 IL11 IL11RA IL12B IL13RA1 IL17RD IL18BP IL18R1 IL18RAP IL1R1 IL1R2 IL1RAP IL22 IL23R IL2RB IL2RG IL36B IL4R IL5RA IL6ST IL9R ILF2 INHBA INSRR IPO8 IQGAP2 ITGA1 ITGA11 ITGAL ITGAM ITGB1 ITGB1BP1 ITGB2 ITGB3 ITGB4 ITGB6 ITLN1 ITPR1 JAG1 JAG2 JAK3 JAM3 KAT5 KCNH5 KCNMA1 KCNN2 KCNQ5 KDR KHDRBS3 KIAA1217 KIF1A KIF5B KIR2DL2 KIR2DS1 KIR2DS4 KIR3DL1 KIR3DL2 KMT2A KPNA2 KRT19 KRT8 KTN1 L1CAM LAMA1 LAMA3 LAMA5 LAMC1 LDLR LEPR LIFR LILRB1 LILRB2 LRIT1 LRP1 LRP2 LRP5 LRP6 LRRC4 LRRC4C LRSAM1 LTBP1 LTBP3 LTBR LUM LY9 MADCAM1 MADD MAP2K7 MAP3K5 MAP4K1 MAP4K4 MATN2 MATN3 MATN4 MBTPS1 MCF2 MCM2 MCM7 MDC1 MDM2 MDM4 MEF2D MEP1A MERTK MET MIOX MKI67 MLH3 MRPL10 MRTFB MSH4 MSH5 MST1 MTHFD1 MTMR2 MTUS1 MTX1 MTX2 MUC2 MUC4 MYBPC1 MYBPC3 MYH2 MYL9 MYOCD MYOM1 MYRIP NAGPA NAIP NCAM1 NCAN NCAPG2 NCOA1 NCOA2 NCOA3 NECAB2 NECTIN1 NECTIN2 NECTIN3 NECTIN4 NEK1 NEK9 NFASC NFKBIB NID1 NLRC4 NLRP1 NME5 NMI NOL8 NOMO1 NOS2 NOTCH1 NOTCH2 NOTCH3 NPAS4 NPHP3 NPHS1 NR1I3 NR2C2AP NRCAM NRP1 NSF NUB1 NUDT21 NUP98 OBSCN ODC1 OMG OPTC OSCAR OTOG OXCT2 P4HB PAPPA PAPPA2 PARD3 PASK PATJ PAX3 PAX5 PBRM1 PCSK6 PDCD6 PDGFRB PDZRN3 PECAM1 PER2 PER3 PFDN5 PHKA1 PHYH PHYHIP PIAS4 PIDD1 PIGR PIK3CD PITPNM1 PKD1 PKD2 PKD2L1 PKN1 PKP1 PKP2 PKP3 PKP4 PLCL2 PLG PLOD3 PLXNB3 PLXNC1 PML PNMA1 POLG POLR3H POP1 PPEF2 PPFIA1 PPFIA2 PPP2R3A PPP5C PRKAB1 PRKAR2B PRKDC PRKRA PRLR PRMT1 PRMT2 PROC PROS1 PSG3 PSMC3IP PTK2B PTK7 PTN PTPRC PTPRD PTPRE PTPRF PTPRK PTPRM PTPRS PTPRU QKI RAB11FIP4 RABL6 RAD17 RAD9B RANBP9 RAPGEF5 RASA1 RB1 RBL1 RBL2 RBX1 RCC1 RCC2 RELN REPS2 RET RFC5 RGS3 RHPN2 RIC8A RIMS1 RIN1 RIN2 RIOX2 RNF144A RNF216 ROBO1 ROBO2 RPS19 RPS6KA1 RRAGC RTKN RTN3 RXFP1 RXFP2 RYR1 S100A10 S100A2 S100A3 S100A4 S100A7 SAT1 SATB1 SCARF1 SCARF2 SCMH1 SCP2 SCUBE1 SCUBE2 SCUBE3 SECTM1 SETD2 SETMAR SHARPIN SIAH1 SIGIRR SIKE1 SIRPB1 SKP2 SLC12A2 SLC35F6 SLIT2 SMAD2 SNAPC2 SNUPN SNX6 SORD SOSTDC1 SPAG9 SQSTM1 SREBF2 ST14 STAC3 STAP2 STK3 STON2 STRAP SUMO2 SUPT5H SUZ12 SVEP1 SYNE1 SYNJ2 SYNM SYT9 SYTL3 SYTL4 TAF1 TAF6 TAF8 TASOR2 TAX1BP1 TEK TENM1 TERT TFCP2 TFCP2L1 TG THBS1 THBS2 THBS3 TICAM1 TICAM2 TIE1 TJP2 TJP3 TLE1 TLR1 TLR10 TLR3 TLR6 TNFRSF10A TNPO1 TNR TNS1 TOPBP1 TOPORS TPD52L2 TRAF2 TRAF3 TRAF4 TRAF6 TRIM27 TRIM28 TRIM6 TRIM9 TRIP10 TRPC5 TRPM1 TRPM4 TRPM7 TSHR TTN TYK2 TYRO3 U2AF1 UBE2V1 UBE3A UBOX5 UBP1 UBQLN4 USHBP1 USP18 UTRN VCAN VEGFD VPS18 VWA2 VWF WDR62 XRCC5 XRCC6 YOD1 ZBTB16 ZBTB33 ZBTB7A ZC3H10 ZEB1 ZFYVE9 ZHX1 ZHX2 ZHX3 ZIC2 ZIC3 ZNF20 ZNF33A ZNF598 ZNF639 ZNF675 ZRSR2

Column: pone.0017568.s009.xls-iPfam_Novel_Interactions-Symbol_1
Genes (882): ABCD2 ABCD3 ABI1 ABL1 ACAN ACAT2 ACTA1 ACTC1 ACTN1 ACTN2 ACTN3 ACTN4 ACY3 ADAMTS13 ADAR ADD1 ADD2 ADGRB1 AEBP2 AGL AHR AIMP2 AKAP8L ALCAM ALK AMH AMIGO1 AMIGO2 AMIGO3 ANAPC2 ANKRD12 ANKS1B APAF1 APBB1 APLP2 APTX ARHGAP1 ARHGEF1 ARHGEF11 ARHGEF12 ARHGEF17 ARID1B ARNT ARNT2 ASL ATF7IP ATG16L1 ATP7B AXL B2M BAX BCAM BCAN BCL10 BCL2 BCL2L1 BCL2L11 BCL2L14 BCR BHLHE40 BLK BMAL1 BMAL2 BMI1 BMP1 BMPR1B BMPR2 BNIPL BOC BRAP BRCA1 BRF1 BRF2 BRME1 BSG BTK C2 C3 C4B C5 C6 C7orf25 C8A C8B CABP1 CACNA1B CAD CADM1 CADPS CALCOCO1 CALM1 CALM2 CALM3 CAPN1 CAPN2 CAPN3 CAPNS1 CAPNS2 CASP1 CASP8AP2 CASR CAST CAT CBL CBLB CCN2 CCN4 CCNB1IP1 CCS CD14 CD19 CD2 CD22 CD226 CD247 CD28 CD3D CD3E CD3G CD4 CD46 CD69 CD7 CD79A CD79B CD80 CD84 CD86 CD8A CD8B CDC16 CDC27 CDC42 CDC42BPG CDCP1 CDH1 CDH15 CDH2 CDH24 CDH3 CDH5 CDK5RAP2 CDKN2A CDKN2C CDON CEACAM1 CENPB CER1 CFH CFTR CHMP2A CHMP2B CHMP5 CKAP5 CLCA1 CLCF1 CLDN1 CLSTN1 CNGA2 CNKSR1 CNKSR2 CNOT6 CNTFR CNTN1 CNTN2 CNTN4 COG7 COL12A1 COL14A1 COL5A1 COPS2 COPS3 CPN1 CPNE1 CPSF1 CR2 CRCP CREBBP CREM CRK CRKL CSF1 CSF1R CSF2RA CSF2RB CSF3 CSF3R CSTF1 CTF1 CTLA4 CTNNB1 CTNND1 CTNND2 CTTN CUBN CUL1 CUL3 CUL4B CUL5 CUL7 DAG1 DAPK1 DBH DCN DGKD DGUOK DIO1 DIO3 DLG1 DLG2 DLG4 DLK1 DLL1 DMD DNAJC7 DNMT1 DNMT3A DPY30 DRP2 DSG1 DSP DTNA DTNB DYDC1 DYNLT3 DZIP3 EAF2 EBF1 EEA1 EED EEF1D EFEMP2 EGF EGFR EHD2 EHHADH EIF2AK2 ELAVL1 EPHA2 EPHA3 EPHA8 EPHB2 EPHB6 EPOR EPRS1 EPS8 ERBB2 ERBB4 ERCC2 EVPL EXOSC4 EXOSC5 EXOSC6 EXOSC7 EXOSC8 EXOSC9 F10 F11 F13A1 F3 F5 F7 F9 FAF1 FAF2 FANCA FASN FBF1 FBLN1 FBLN2 FBN1 FBN2 FCAR FCER2 FCGR1A FCGR2A FCGR3A FES FEZ1 FGF1 FGF17 FGF18 FGF3 FGF5 FGF6 FGF8 FGFR1 FGFR4 FGR FHL2 FKBP1A FLNB FLT1 FLT3 FLT4 FN1 FOXP1 FOXP4 FUBP3 FXR1 FXR2 FYB1 FYN GAPDH GAS6 GBP1 GBP3 GCA GCC2 GGA1 GGA3 GLDC GLI1 GLI3 GMEB1 GOLGA3 GORASP1 GP1BA GP2 GP5 GP6 GP9 GPHN GPSM1 GPSM2 GRB2 GRHL1 GRM1 GSR GUSB HAND2 HAP1 HBEGF HCFC1 HCK HGF HIF1A HIF3A HINFP HIVEP1 HLA-A HLA-B HLA-C HLA-F HLA-G HNRNPA2B1 HNRNPK HNRNPL HP HPSE HSD11B1L HSP90AA1 HSPG2 ICAM1 IFNLR1 IGF1R IGF2R IKBKB IKZF3 IKZF4 IKZF5 IL11 IL11RA IL12B IL12RB1 IL12RB2 IL13RA1 IL18 IL18R1 IL1R1 IL1R2 IL1RAP IL22 IL23A IL2RB IL2RG IL36B IL4R IL5RA IL6ST IL7R IL9R ILF2 INHBA INSR IQGAP2 ISG15 ITGA1 ITGAL ITGB1 ITGB1BP1 ITGB2 ITGB3 ITGB4 ITK ITLN1 JAG1 JAG2 JAK1 JAK2 JAK3 JAM2 JUP KAT5 KCNH1 KCNMA1 KCNN2 KCNQ5 KDR KHDRBS1 KHDRBS2 KHDRBS3 KHSRP KIF1A KIF5B KIR2DL2 KIRREL1 KIT KMT2A KPNA2 KPNB1 KRT19 KTN1 L1CAM LAMA1 LAMA5 LAMC1 LCK LDLR LEPR LIF LIFR LILRB2 LIMK2 LINGO1 LRIT1 LRP1 LRP2 LRP5 LRP6 LRP8 LRRC1 LRRC4 LRRC4C LRSAM1 LTA LTBP1 LTBR LTK LY9 LYN MADCAM1 MADD MAG MAGI1 MAP2K7 MAP3K5 MAP4K1 MAP4K4 MATK MATN1 MATN2 MATN3 MATN4 MBTPS1 MCAM MCF2 MCM2 MCM7 MDC1 MEF2D MEP1A MERTK MET MIOX MKI67 MLH3 MMP3 MMP7 MMP9 MMS19 MRAS MRPL10 MRTFB MSH4 MSI1 MST1 MTHFD1 MTMR2 MTUS1 MTX1 MTX2 MUC2 MYBPC1 MYBPC3 MYH10 MYH2 MYH4 MYH9 MYOCD MYOM1 NAGPA NAIP NBN NCAM1 NCAN NCK2 NCOA1 NCOA2 NCOA3 NECAB2 NECTIN1 NECTIN2 NECTIN3 NECTIN4 NEDD8 NEK1 NEK9 NFASC NFKB1 NFKB2 NFKBIA NID1 NID2 NLRP1 NLRP4 NME5 NMI NOD2 NOL8 NOMO1 NOS2 NOTCH1 NOTCH2 NOTCH3 NOTCH4 NPHP3 NPHS1 NR0B2 NR2C2AP NRCAM NRG1 NRP1 NSF NUDT21 NUP98 NXF1 OBSCN ODC1 OPTC OSCAR OSM OSMR OTOG OXCT2 P4HB PAFAH1B3 PALS1 PAPPA PAPPA2 PARD3 PASK PATJ PAX3 PAX5 PBRM1 PCBP1 PCBP2 PCBP4 PCSK6 PDCD6 PDGFRB PDZRN3 PECAM1 PER2 PER3 PFDN6 PHKA1 PHYH PHYHIP PIDD1 PIGR PIK3CD PIK3R1 PILRA PKD1 PKD2 PKN1 PKP2 PLAT PLCG2 PLG PLOD3 PLXNB3 PML POLG POLR2A POLR3H POP1 PPFIA1 PPFIA2 PPFIA3 PPFIBP1 PPFIBP2 PPP1CA PPP2R3A PPP5C PRKAR2B PRKDC PRKRA PRLR PRMT1 PRMT2 PROC PROS1 PSG3 PSMC3IP PSMD4 PTBP1 PTK2B PTK6 PTK7 PTN PTPN11 PTPN2 PTPN6 PTPRB PTPRC PTPRD PTPRE PTPRF PTPRK PTPRM PTPRS PVR RAB10 RAB11FIP4 RAB1A RAB26 RAB27A RAB27B RAB2A RAB35 RAB37 RAB3A RAB5A RAB8A RABL6 RAC1 RAC2 RAD23A RAD9B RAN RANBP9 RAP1A RAP2A RAP2B RASA1 RB1 RBL1 RBL2 RCC1 RELA RELN REPS2 RET RFC2 RFC4 RGS3 RHEB RHOA RHOB RHOC RHOG RHOQ RIC8A RIN2 RIOX2 RIT2 RNF216 ROBO1 ROBO2 RPS19 RPS6KA1 RRAGC RTN3 RTN4RL1 RXFP1 RXFP2 RXRA RYR1 RYR2 S100A1 S100A10 S100A2 S100A3 S100A4 S100A7 S100P SAE1 SAT1 SATB1 SCARF1 SCARF2 SCMH1 SCN1B SCN3B SCUBE1 SCUBE2 SCUBE3 SELL SELP SEMA7A SETD2 SETMAR SHARPIN SHC1 SIGIRR SIKE1 SIRPA SIRPB1 SKP1 SLA SLA2 SLC12A2 SLC35F6 SLIT2 SMAD2 SNAPC4 SNRPB SNRPD2 SNRPD3 SNRPE SNRPF SNRPG SNX6 SOD1 SORBS2 SORBS3 SORD SOSTDC1 SP3 SPAG9 SPARC SPINT1 SPTAN1 SPTBN1 SQSTM1 SRC SREBF2 SRSF1 SRSF2 STAC3 STAM2 STAT1 STAT2 STAT3 STAT5A STAT5B STK3 STON2 STRAP STUB1 SUMO2 SUPT5H SUZ12 SVEP1 SYK SYNE1 SYNJ2 SYNM SYT9 TAF1 TAF6 TAF9 TAL1 TASOR2 TAX1BP1 TBP TDG TEK TENM1 TERT TFCP2 TFCP2L1 TG TGFBR1 THBD THBS1 THBS2 THBS3 TICAM1 TICAM2 TIE1 TJP1 TJP3 TLE1 TLN1 TLR1 TLR2 TLR3 TLR4 TLR9 TMPRSS6 TNFAIP6 TNFRSF10A TNNI3 TNPO1 TNR TNS1 TOPBP1 TOPORS TP53 TPD52L2 TRA2B TRAF2 TRAF3 TRAF4 TRAF6 TRIM27 TRIM28 TRIM6 TRIM9 TRPC5 TRPM1 TRPM4 TRPM7 TSHB TSHR TTN TYK2 U2AF1 U2AF2 UBA2 UBA52 UBB UBD UBE2A UBE2D1 UBE2E3 UBE2G2 UBE2I UBE2K UBE2L3 UBE2N UBE3A UBP1 UBQLN1 UBQLN2 UBQLN4 USHBP1 UTRN VCAN VEGFD VLDLR VPS18 VTN VWA2 VWF WDR62 XPO1 XRCC5 XRCC6 YOD1 ZAP70 ZBTB16 ZBTB33 ZBTB43 ZBTB7A ZC3H10 ZEB1 ZFYVE9 ZHX1 ZHX2 ZHX3 ZIC2 ZNF174 ZNF33A ZNF598 ZNF639 ZNF675 ZRSR2
